Paper: PMC12583478 (part 2 of 2)
Source: Rummagene, which extracts columns of genes from supplementary tables. Genes are given as human symbols even where the study used another organism, and not in the table's order.

Column: 41467_2025_64659_MOESM3_ESM.xlsx-SD35-Unnamed_2
Genes (271): ABO, ACAD10, AGAP5, AGPAT2, AKTIP, ALDH2, ALKAL2, ANKIB1, AQP5, ARHGEF19, ARHGEF5, ASXL3, ATF1, ATP6V1F, ATP8B1, ATXN2, BACH1, BAG3, BPTF, BRD8, BZW1, C1QTNF1, C1orf185, C2orf69, CABLES1, CACFD1, CACNA1D, CALU, CAMK2G, CAMSAP1, CAND2, CANT1, CARD9, CARM1, CASTOR2, CASZ1, CCBE1, CCDC136, CCDC141, CCDC178, CCDC63, CCL26, CDC23, CDC37, CDK12, CDK6, CDKN1A, CDKN2A, CDKN2B, CDKN2C, CEL, CELA2A, CHCHD1, CHCHD10, CHD9, CHDH, CLCNKA, COX14, CPLANE2, CPNE5, CRIM1, CUX2, CXXC5, CYTH1, DDI2, DERL3, DFFA, DIP2B, DMPK, DNAJC18, DNM2, DOCK6, DPH1, DRICH1, DTNA, E2F6, ECSCR, EDNRA, EFCAB13, EGFL7, ELOVL6, ENPEP, EPS15, ERBB2, ERCC1, ERCC2, FAF1, FAM13B, FBXL20, FGFBP2, FLNC, FRMD4B, FTO, GALNT6, GFOD1, GIPR, GLCE, GNPDA2, GOSR2, GPD1, GRK5, GTF2I, GTF2IRD1, GTF2IRD2, HDGFL1, HEATR5B, HIP1, HNRNPA0, HSPB7, INPP5E, INPP5F, IQSEC1, IRAK1BP1, IRX3, ITGB3, KCNT1, KCTD20, KIF20A, KLHL3, KPNA2, KPNB1, LDLR, LHX3, LIMA1, LPA, LSM3, LTN1, MAP3K7CL, MAPKAPK5, MAPRE2, MATR3, MC4R, MCMBP, MED22, MITF, MMP11, MTAP, MTSS1, MYL2, MYL4, MYMK, MYOT, MYOZ1, MZB1, NCF1, NCKAP5L, NDST2, NDUFAF7, NDUFB9, NEDD4L, NFIA, NME5, NOL11, NOL4, NOTCH1, NPC1, NUP210, OBP2B, OSBPL7, PAIP2, PAQR5, PATJ, PDE3A, PEX14, PGAP3, PGD, PHACTR1, PHETA1, PHIP, PIM1, PITX2, PKD2L2, PMAIP1, PNMT, POFUT4, POM121C, PPARG, PPP1R13L, PPP1R1B, PPP3CB, PRAME, PRDX3, PRKD3, PRL, PROB1, PROM1, PTPN11, PXT1, QPCTL, QSOX2, RAB44, RAF1, RALGDS, RBL2, RBM28, RCC1L, RGS10, RMC1, RNF11, ROCK2, RPLP1, RWDD2B, SEC24C, SERPINF1, SH2B3, SH3YL1, SLC22A3, SLC23A1, SLC25A34, SLC2A11, SLC35D4, SLC44A2, SLC66A3, SLC6A6, SMARCA4, SMARCB1, SMARCD1, SMG6, SPATA24, SPATS2L, SPDYE12, SPDYE5, SPEN, SQLE, SRARP, SRR, SRSF3, STARD3, STING1, STRN, SURF1, SURF4, SURF6, SWSAP1, SYMPK, SYNPO2L, TBX3, TCAP, THRA, TIAL1, TM2D1, TMEM18, TMEM184C, TMEM40, TMEM43, TMPRSS12, TMT1A, TNPO3, TPK1, TSC1, TSR1, TTC39A, TTN, UBE2D2, UQCRHL, USP16, USP36, USP54, VCL, WASHC5, WNT8A, XPC, YIPF7, ZBTB17, ZFHX3, ZNF24, ZNF280A, ZNF397, ZNF70, ZSCAN30, ZSWIM8

Column: 41467_2025_64659_MOESM3_ESM.xlsx-SD35-Unnamed_3
Genes (273): ABO, ACAD10, AGAP5, AGPAT2, AKTIP, ALDH2, ALKAL2, ANKIB1, AQP5, ARHGEF19, ARHGEF5, ASXL3, ATF1, ATP6V1F, ATP8B1, ATXN2, BACH1, BAG3, BPTF, BRD8, BZW1, C1QTNF1, C1orf185, C2orf69, CABLES1, CACFD1, CACNA1D, CALU, CAMK2G, CAMSAP1, CAND2, CANT1, CARD9, CARM1, CASTOR2, CASZ1, CCBE1, CCDC136, CCDC141, CCDC178, CCDC63, CCL26, CDC23, CDC37, CDK12, CDK6, CDKN1A, CDKN2A, CDKN2B, CDKN2C, CEL, CELA2A, CHCHD1, CHCHD10, CHD9, CHDH, CLCNKA, COX14, CPLANE2, CPNE5, CRIM1, CUX2, CXXC5, CYTH1, DDI2, DERL3, DFFA, DIP2B, DMPK, DNAJC18, DNM2, DOCK6, DPH1, DRICH1, DTNA, E2F6, ECSCR, EDNRA, EFCAB13, EGFL7, ELOVL6, ENPEP, EPS15, ERBB2, ERCC1, ERCC2, FAF1, FAM13B, FBXL20, FGFBP2, FLNC, FRMD4B, FTO, GALNT6, GFOD1, GIPR, GLCE, GNPDA2, GOSR2, GPD1, GRK5, GTF2I, GTF2IRD1, GTF2IRD2, HDGFL1, HEATR5B, HIP1, HNRNPA0, HSPB7, IGL, INPP5E, INPP5F, IQSEC1, IRAK1BP1, IRX3, ITGB3, KCNT1, KCTD20, KIF20A, KLHL3, KPNA2, KPNB1, LDLR, LHX3, LIMA1, LPA, LSM3, LTN1, MAP3K7CL, MAPKAPK5, MAPRE2, MATR3, MC4R, MCMBP, MED22, MITF, MMP11, MTAP, MTSS1, MYL2, MYL4, MYMK, MYOT, MYOZ1, MZB1, NCF1, NCKAP5L, NDST2, NDUFAF7, NDUFB9, NEDD4L, NFIA, NME5, NOL11, NOL4, NOTCH1, NPC1, NUP210, OBP2B, OSBPL7, PAIP2, PAQR5, PATJ, PDE3A, PEX14, PGAP3, PGD, PHACTR1, PHETA1, PHIP, PIM1, PITX2, PKD2L2, PMAIP1, PNMT, POFUT4, POM121C, PPARG, PPP1R13L, PPP1R1B, PPP3CB, PRAME, PRDX3, PRKD3, PRL, PROB1, PROM1, PTPN11, PXT1, QPCTL, QSOX2, RAB44, RAF1, RALGDS, RBL2, RBM28, RCC1L, RGS10, RMC1, RNF11, ROCK2, RPLP1, RWDD2B, SEC24C, SERPINF1, SH2B3, SH3YL1, SLC22A3, SLC23A1, SLC25A34, SLC2A11, SLC35D4, SLC44A2, SLC66A3, SLC6A6, SMARCA4, SMARCB1, SMARCD1, SMG6, SPATA24, SPATS2L, SPDYE12, SPDYE5, SPEN, SQLE, SRARP, SRR, SRSF3, STARD3, STING1, STRN, SURF1, SURF4, SURF6, SWSAP1, SYMPK, SYNPO2L, TBX3, TCAP, THRA, TIAL1, TM2D1, TMEM18, TMEM184C, TMEM40, TMEM43, TMPRSS12, TMT1A, TNPO3, TPK1, TSC1, TSR1, TTC39A, TTN, UBE2D2, UQCRHL, USP16, USP36, USP54, VCL, WASHC5, WNT8A, XPC, YIPF7, ZBTB17, ZFHX3, ZNF24, ZNF280A, ZNF280B, ZNF397, ZNF70, ZSCAN30, ZSWIM8

Column: 41467_2025_64659_MOESM3_ESM.xlsx-SD37-Unnamed_10
Genes (25): ABO, BAG3, BDNF, BPTF, CDKN1A, CLCNKA, CYTH1, FLNC, FTO, ILRUN, KLHL3, LPA, LSM3, MLF1, MYBPC3, NPC1, PHACTR1, PTPRJ, SLC4A7, SRARP, STRN, TMEM18, TMT1A, TTN, UBA7

Column: 41467_2025_64659_MOESM3_ESM.xlsx-SD37-Unnamed_11
Genes (29): ABO, BAG3, BDNF, BPTF, CDKN1A, CDKN2B, CFL2, FLNC, FTO, GTF2I, ILRUN, KLHL3, MLF1, MYBPC3, NPC1, PCSK1, PHACTR1, PHIP, PITX2, PLPP3, PTPRJ, SLC22A3, SLC4A7, SLC6A6, SQLE, STRN, TMEM18, TTN, USP36

Column: 41467_2025_64659_MOESM3_ESM.xlsx-SD38-Unnamed_1
Genes (5): BDNF, GFM1, LXN, TTN, USP36

Column: 41467_2025_64659_MOESM3_ESM.xlsx-SD38-Unnamed_2
Genes (6): BDNF, GFM1, LXN, STRN, TTN, USP36

Column: 41467_2025_64659_MOESM3_ESM.xlsx-SD39-Unnamed_2; 41467_2025_64659_MOESM3_ESM.xlsx-SD39-Unnamed_3
Genes (92): ABHD17C, ABO, ALDH16A1, ALKAL2, ARL17A, ATF1, ATP2B1, BAG3, BDNF, BLTP3A, BPTF, BSN, CASTOR2, CCDC136, CCDC71, CDHR4, CDIPT, CDKN2B, CELSR2, CLCNKA, CLCNKB, CRHR1, CRTC1, CYTH1, DAG1, DDI2, DIP2B, E2F6, ENPEP, FAM131C, FBLIM1, FBXO42, FEZ2, FTO, GMPPB, GTF2I, GTF2IRD2, HMGN3, HSPB7, IGF2, ILRUN, INKA1, IRAK1BP1, KCNK3, L3MBTL3, LAMTOR4, LMF1, LXN, MADD, MAP2K5, MAP3K7CL, MAPT, MCMBP, MFSD1, MLF1, MLIP, MTSS1, NCF1, NEK10, NICN1, NOL11, NPC1, NPIPB12, PHACTR1, PHIP, PLPP3, POLR2L, PROM1, PRR33, PSMC3, PSRC1, PXMP4, RCC1L, RIOK3, RMC1, RNF123, SEZ6L2, SKOR1, SLC35D4, SLC6A6, SNRPC, SPDYE12, SQLE, STRN, SZRD1, TCTA, TMEM263, TMEM43, TNNT3, UBA7, USP36, WNT3

Column: 41467_2025_64659_MOESM3_ESM.xlsx-SD40-Unnamed_2; 41467_2025_64659_MOESM3_ESM.xlsx-SD40-Unnamed_3
Genes (58): ABO, ALDH16A1, ATF1, BAG3, BDNF, BLTP3A, BPTF, CACFD1, CCDC136, CDC27, CDKN1A, CELSR2, CFL2, CHID1, CLCNKA, CYTH1, DMPK, EDNRA, FIG4, GFM1, GTF2I, HSPB7, ILRUN, IRAK1BP1, KANSL1, KLHL3, L3MBTL3, LAMTOR4, LIMA1, LSP1, LXN, MADD, MAP2K5, MAP3K7CL, MAPT, MCMBP, MLF1, MST1, NPC1, PDLIM5, PHIP, PIH1D1, R3HCC1L, RARRES1, RIOK3, RMC1, RNF123, SLC35D4, SLC4A7, SNRPC, SPEN, TMEM263, TNNT3, TNXB, TRAIP, TTN, UBA7, USP36

Column: 41467_2025_64659_MOESM3_ESM.xlsx-SD41-Unnamed_1
Genes (385): AAGAB, ABHD17C, ABO, ACTRT3, ADGRV1, AGTPBP1, AKR1A1, ALDH16A1, AMIGO3, ANKDD1B, APEH, API5, APOE, ARHGAP27, ARL17B, ARPP21, ASCC3, ASH1L, ASXL3, ATF1, ATF5, ATP5MC1, ATP5MF-PTCD1, ATP6V1G2, ATPAF2, B3GNT8, B9D1, BAG3, BAZ1A, BCKDHA, BCL2L15, BDNF, BLTP3A, BMAL1, BPTF, BRD8, BSN, C17orf58, C1QTNF4, C2, C2orf68, C6orf15, C6orf163, CACNB2, CADM2, CAMKV, CASZ1, CBFA2T2, CBX5, CCDC136, CCDC171, CCDC34, CCDC62, CCDC71, CCDC92, CD180, CD68, CDC123, CDC23, CDC25C, CDC27, CDHR4, CDK6, CDKN1A, CDKN2B, CELF1, CELSR2, CEP120, CFB, CFDP1, CHD4, CHID1, CIMIP7, CLCNKA, CLDN7, CMIP, COPZ1, CORO1A, CPEB4, CRHR1, CRIM1, CRTC1, CSK, CSNK1G2, CTNNA1, CYP1A2, CYTH1, DAG1, DALRD3, DCAF5, DCLRE1B, DERL3, DLL4, DMAC2, DMRTA1, DNAJC18, DOC2A, DPYD, DRC3, DRG2, DYDC1, DYDC2, DYNLT5, E2F1, ECE2, EDNRA, EFCAB13, EHMT2, EIF4G1, EMC2, ENPEP, EPS15, ERBB2, ETV5, EXD2, EXOSC5, FADS1, FADS2, FAM131A, FAM177B, FAM180B, FAM186A, FBXO31, FBXO46, FCGR3B, FLNC, FTO, FZD2, GALNT16, GDPD3, GHR, GID4, GIPR, GOSR2, GPX1, GTF2I, H2BC9, H4C7, H4C8, HCFC2, HDGFL1, HEATR5B, HILPDA, HIP1R, HIVEP2, HLA-B, HMGA1, HMGA2, HNRNPA0, HOXC4, HOXC5, HOXC6, HOXC9, HSD17B12, HSF2BP, HSF5, HSPA4, HSPB7, IGF2BP1, IHO1, IL27, IL4I1, IL6, ILRUN, IP6K1, IQCH, IRAK1BP1, ITPR1, KANSL1, KCND3, KCNK3, KCP, KCTD13, KDF1, KDM2B, KIAA0753, KIF22, KIZ, KLHL3, KNCN, KPNA2, KRTAP4-9, L3MBTL3, LAMA2, LAMB2, LETMD1, LGR4, LIMA1, LIPA, LMF1, LOXL4, LPL, LRRC37A, LRRTM2, LSP1, LTB4R, LTN1, MADD, MAP2K5, MAP3K7CL, MAPK7, MAPT, MAST2, MAT1A, MAZ, MED31, MEF2D, MFAP4, MITF, MLF1, MLIP, MLLT3, MPPED2, MRPL21, MRPS17, MST1, MVP, MYBPC3, MYH11, MYL4, MYNN, MYO15A, NCALD, NECAB3, NELFE, NFAT5, NFE2, NHP2, NICN1, NIPSNAP3B, NKX2-5, NME5, NPC1, NR3C1, NSF, NTAN1, NUDC, NUP62, NUP98, OPRL1, OR4C12, OR4C3, OVOL1, PAGR1, PCDHB16, PCDHB7, PCDHB8, PDGFC, PDXDC1, PGAP3, PHACTR1, PHACTR2, PHIP, PIH1D1, PIK3R3, PITX2, PJVK, PLCG1, PLCH2, PLCZ1, PLEKHA3, PLEKHM1, PNMT, POM121C, POU6F2, PRH2, PRKD1, PROB1, PROM1, PRR4, PRRT2, PRSS8, PRXL2A, PSENEN, PSMD7, PTCD1, PTPMT1, QPCTL, R3HCC1L, RAI1, RAPSN, RARRES1, RFX4, RHOA, RIOK3, RLF, RMC1, RNF112, RNF123, RNF181, RPS6KB1, RRP1B, RSPH6A, RWDD2B, SCYL1, SGF29, SGIP1, SKIC2, SKOR1, SLBP, SLC35D4, SLC39A8, SLC4A10, SLC4A7, SLC7A1, SMARCB1, SMG6, SMIM29, SMUG1, SNRPC, SNTA1, SOX8, SPATS2L, SPEN, SPOCK1, SPPL2C, SRARP, SREBF1, SRP54, SRR, STH, STRN, STXBP1, SULT1A2, SUN1, SYNPO2L, SYT17, TAOK2, TAS2R14, TAS2R43, TBX6, TCAP, TCTA, TFAP2B, TIPE3, TLCD3B, TMEM129, TMEM170A, TMEM219, TMEM225B, TMEM258, TMEM263, TMT1A, TNFSF12, TNFSF12-TNFSF13, TNNT3, TNRC6A, TOM1L2, TOP1, TRAF3, TRAIP, TTC17, TTN, TUBD1, TXLNB, TXNDC17, UBA7, UBE3C, UBQLN4, USP16, USP36, USP38, USP39, VMP1, VPS11, VPS37B, WNT2B, WNT3, WNT9B, WWP2, XRN2, YPEL3, ZBTB17, ZCCHC7, ZEB2, ZFYVE21, ZHX3, ZKSCAN5, ZNF341, ZNF536, ZNF638, ZNF655, ZNF664, ZNF768, ZNF789

Column: 41467_2025_64659_MOESM3_ESM.xlsx-SD42-Supplementary_Data_42_Significant_genes_identified_by_Hi-C_coupled_MAGMA_MTAG; 41467_2025_64659_MOESM3_ESM.xlsx-SD42-Unnamed_1
Genes (82): AAGAB, AFMID, AMIGO3, APEH, ARHGEF19, ATP6V1F, BACH1, BAG3, BDNF, BLTP3A, BPTF, C17orf58, CABLES1, CALU, CAMKV, CCDC136, CCDC178, CDC27, CDKN1A, CDKN2B, CLCNKA, CPLANE2, CPNE5, CYTH1, DAG1, DDI2, FLNC, GALNT6, GOSR2, GPR150, GPX1, HLA-B, HMGA1, HSD17B12, HSPB7, ILRUN, INPP5F, IP6K1, IQCH, IRAK1BP1, IRX3, KANSL1, KCTD20, LAMB2, MAP3K7CL, MEI4, MLF1, MMP2, MST1, NPC1, OBP2B, PACSIN1, PCSK1, PHIP, PIH1D1, PRDX3, RAB44, RALGDS, RBBP8, RHEBL1, RIOK3, RMC1, RNF123, RPS10, SCUBE3, SEZ6L2, SLC39A12, SLC6A6, SNRPC, SPEN, STH, TAMALIN, TBX6, TCTA, TMEM18, TRAIP, TTN, UQCC2, UQCRHL, USP36, WNT3, ZBTB17

Column: 41467_2025_64659_MOESM3_ESM.xlsx-SD43-Unnamed_6
Genes (28): AMT, BAG3, BDNF, CANT1, CEL, CELA2A, CFL2, DAG1, FLNC, GFM1, GMPPB, MADD, MC4R, MYBPC3, MYMK, MYOT, NCF1, NDUFS3, PCSK1, RAPSN, SCUBE3, SPEN, SURF1, TMEM43, TNPO3, TSC1, TTN, WASHC5

Column: 41467_2025_64659_MOESM3_ESM.xlsx-SD44-Supplementary_Data_44_Cardiovascular_phenotypes_in_knockout_mice_MTAG
Genes (76): ACP1, AFMID, AGPAT4, AMIGO3, BAG3, BDNF, BSN, CACFD1, CCBE1, CDKN1A, CDKN2A, CDKN2B, CFL2, CHCHD4, CLCNKA, CPLANE2, CRIM1, DAG1, DDI2, DIP2B, EPHA2, FLNC, FTO, GFM1, GNAI2, GRK5, GTF2I, HMGA1, HSD17B12, HSPB7, IGF2R, ILRUN, INPP5F, IP6K1, IRX3, KLHL3, LGR4, LIN7C, MADD, MFSD1, MTAP, MTSS1, MYBPC3, NCF1, NDUFB9, NDUFS3, NME5, NPC1, OBP2B, PACSIN1, PCSK1, PHIP, PITX2, PLPP3, PRDX3, PRKD3, PRKRA, PRORP, PTPRJ, RAPSN, RPGRIP1L, SARDH, SCUBE3, SLC22A3, SLC4A7, SLC6A6, SNX6, SPEN, SQLE, STRN, TIAL1, TMEM18, TTC17, TTN, USP36, XPC

Column: 41467_2025_64659_MOESM3_ESM.xlsx-SD44-Unnamed_1
Genes (77): ACP1, AFMID, AGPAT4, AMIGO3, BAG3, BDNF, BSN, CACFD1, CAST, CCBE1, CDKN1A, CDKN2A, CDKN2B, CFL2, CHCHD4, CLCNKA, CPLANE2, CRIM1, DAG1, DDI2, DIP2B, EPHA2, FLNC, FTO, GFM1, GNAI2, GRK5, GTF2I, HMGA1, HSD17B12, HSPB7, IGF2R, ILRUN, INPP5F, IP6K1, IRX3, KLHL3, LGR4, LIN7C, MADD, MFSD1, MTAP, MTSS1, MYBPC3, NCF1, NDUFB9, NDUFS3, NME5, NPC1, OBP2B, PACSIN1, PCSK1, PHIP, PITX2, PLPP3, PRDX3, PRKD3, PRKRA, PRORP, PTPRJ, RAPSN, RPGRIP1L, SARDH, SCUBE3, SLC22A3, SLC4A7, SLC6A6, SNX6, SPEN, SQLE, STRN, TIAL1, TMEM18, TTC17, TTN, USP36, XPC

Column: 41467_2025_64659_MOESM3_ESM.xlsx-SD45-Supplementary_Data_45_Top_two_genes_in_locus_prioritized_with_PoPs_in_MTAG
Genes (79): ACP1, AGPAT4, ALKBH3, APEH, BAG3, BDNF, BPTF, C1QTNF4, CCBE1, CCDC136, CCDC34, CDC23, CDKN1A, CDKN2A, CDKN2B, CENPC, CHCHD4, CHD9, CRIM1, CSRNP2, DIP2B, ENPEP, EOMES, EPHA2, FKBP7, FNBP4, FTO, GFOD1, GNAI2, GNPDA2, GRK5, HNRNPA0, HSPB7, IGF2R, IRAK1BP1, KCTD20, KPNA2, LIN7C, MADD, MED22, MLF1, MTAP, NDUFB9, NPC1, NUDT3, OPN1SW, PACSIN1, PCSK1, PHACTR1, PHIP, PIM1, PITX2, PLPP3, PMAIP1, PRKD3, PRKRA, PRORP, PTPRJ, RBFOX3, RFC2, RPGRIP1L, RSRC1, SARDH, SEC23IP, SH3YL1, SLC22A3, SLC4A7, SNX6, SPEN, SQLE, SZRD1, TIAL1, TMEM18, TTC17, TTC39C, TTN, USP36, XPC, YIPF7

Column: 41467_2025_64659_MOESM3_ESM.xlsx-SD45-Unnamed_1
Genes (81): ACP1, AGPAT4, ALKBH3, APEH, BAG3, BDNF, BPTF, C1QTNF4, CAST, CCBE1, CCDC136, CCDC34, CDC23, CDKN1A, CDKN2A, CDKN2B, CENPC, CHCHD4, CHD9, CRIM1, CSRNP2, DIP2B, ENPEP, EOMES, EPHA2, FKBP7, FNBP4, FTO, GFOD1, GNAI2, GNPDA2, GRK5, GTF2I, HNRNPA0, HSPB7, IGF2R, IRAK1BP1, KCTD20, KPNA2, LIN7C, MADD, MED22, MLF1, MTAP, NDUFB9, NPC1, NUDT3, OPN1SW, PACSIN1, PCSK1, PHACTR1, PHIP, PIM1, PITX2, PLPP3, PMAIP1, PRKD3, PRKRA, PRORP, PTPRJ, RBFOX3, RFC2, RPGRIP1L, RSRC1, SARDH, SEC23IP, SH3YL1, SLC22A3, SLC4A7, SNX6, SPEN, SQLE, SZRD1, TIAL1, TMEM18, TTC17, TTC39C, TTN, USP36, XPC, YIPF7

Column: 41467_2025_64659_MOESM3_ESM.xlsx-SD46-Unnamed_2
Genes (176): ABO, ACP1, AFMID, AGPAT4, ALKAL2, ALKBH3, AMIGO3, AMT, APEH, API5, ARHGEF19, ATF1, ATP6V1F, BAG3, BAZ1A, BDNF, BLTP3A, BPTF, BRD8, BSN, C17orf58, C1QTNF4, CABLES1, CACFD1, CALU, CANT1, CASTOR2, CCBE1, CCDC136, CCDC34, CDC23, CDHR4, CDKN1A, CDKN2A, CDKN2B, CEL, CELA2A, CENPC, CFL2, CHCHD4, CHD9, CLCNKA, CPLANE2, CPNE5, CRIM1, CSRNP2, CYTH1, DAG1, DDI2, DIP2B, DMRTA1, ENPEP, EOMES, EPHA2, FKBP7, FLNC, FNBP4, FTO, GALNT6, GFM1, GFOD1, GMPPB, GNAI2, GNPDA2, GRK5, GTF2I, GTF2IRD2, HEATR5B, HMGA1, HNRNPA0, HSD17B12, HSPB7, IGF2R, ILRUN, INKA1, INPP5F, IP6K1, IRAK1BP1, IRX3, KCTD20, KLHL3, KPNA2, LGR4, LIN7C, LPA, LSM3, LXN, MADD, MC4R, MCMBP, MED22, MFSD1, MLF1, MST1, MTAP, MTSS1, MYBPC3, MYMK, MYOT, NCF1, NDUFB9, NDUFS3, NEK10, NME5, NOL11, NPC1, NUDT3, OBP2B, OPN1SW, PACSIN1, PCSK1, PHACTR1, PHIP, PIM1, PITX2, PJVK, PLEKHA3, PLPP3, PMAIP1, PPP2R3C, PRDX3, PRKD3, PRKRA, PRORP, PSMC3, PTPRJ, RAB44, RALGDS, RAPSN, RARRES1, RBBP8, RBFOX3, RCC1L, RFC2, RIOK3, RMC1, RNF123, RPGRIP1L, RPS10, RSRC1, SARDH, SCUBE3, SEC23IP, SH3YL1, SLC22A3, SLC35D4, SLC4A7, SLC6A6, SMIM29, SNRPC, SNX6, SPDYE12, SPEN, SQLE, SRARP, SRP54, STRN, SURF1, SZRD1, TIAL1, TMEM18, TMEM43, TMT1A, TNPO3, TRAIP, TSC1, TTC17, TTC39C, TTN, UBA7, UQCRHL, USP36, WASHC5, XPC, YIPF7, ZBTB17

Column: 41467_2025_64659_MOESM3_ESM.xlsx-SD46-Unnamed_3
Genes (177): ABO, ACP1, AFMID, AGPAT4, ALKAL2, ALKBH3, AMIGO3, AMT, APEH, API5, ARHGEF19, ATF1, ATP6V1F, BAG3, BAZ1A, BDNF, BLTP3A, BPTF, BRD8, BSN, C17orf58, C1QTNF4, CABLES1, CACFD1, CALU, CANT1, CAST, CASTOR2, CCBE1, CCDC136, CCDC34, CDC23, CDHR4, CDKN1A, CDKN2A, CDKN2B, CEL, CELA2A, CENPC, CFL2, CHCHD4, CHD9, CLCNKA, CPLANE2, CPNE5, CRIM1, CSRNP2, CYTH1, DAG1, DDI2, DIP2B, DMRTA1, ENPEP, EOMES, EPHA2, FKBP7, FLNC, FNBP4, FTO, GALNT6, GFM1, GFOD1, GMPPB, GNAI2, GNPDA2, GRK5, GTF2I, GTF2IRD2, HEATR5B, HMGA1, HNRNPA0, HSD17B12, HSPB7, IGF2R, ILRUN, INKA1, INPP5F, IP6K1, IRAK1BP1, IRX3, KCTD20, KLHL3, KPNA2, LGR4, LIN7C, LPA, LSM3, LXN, MADD, MC4R, MCMBP, MED22, MFSD1, MLF1, MST1, MTAP, MTSS1, MYBPC3, MYMK, MYOT, NCF1, NDUFB9, NDUFS3, NEK10, NME5, NOL11, NPC1, NUDT3, OBP2B, OPN1SW, PACSIN1, PCSK1, PHACTR1, PHIP, PIM1, PITX2, PJVK, PLEKHA3, PLPP3, PMAIP1, PPP2R3C, PRDX3, PRKD3, PRKRA, PRORP, PSMC3, PTPRJ, RAB44, RALGDS, RAPSN, RARRES1, RBBP8, RBFOX3, RCC1L, RFC2, RIOK3, RMC1, RNF123, RPGRIP1L, RPS10, RSRC1, SARDH, SCUBE3, SEC23IP, SH3YL1, SLC22A3, SLC35D4, SLC4A7, SLC6A6, SMIM29, SNRPC, SNX6, SPDYE12, SPEN, SQLE, SRARP, SRP54, STRN, SURF1, SZRD1, TIAL1, TMEM18, TMEM43, TMT1A, TNPO3, TRAIP, TSC1, TTC17, TTC39C, TTN, UBA7, UQCRHL, USP36, WASHC5, XPC, YIPF7, ZBTB17

Column: 41467_2025_64659_MOESM3_ESM.xlsx-SD49-Unnamed_2
Genes (8): ATF1, FAM131C, FOXA3, HSPB7, KCTD16, USP54, ZNF572, ZSCAN30
